Paper: PMC10982379
Source: Rummagene, which extracts columns of genes from supplementary tables. Genes are given as human symbols even where the study used another organism, and not in the table's order.

Column: fcell-12-1372330.nxml-TABLE_1-Main_regulator
Genes (6): ABCC5, AKT1, CERK, PGAM1, PRKDC, SOAT1
